Paper: PMC10663819 (part 1 of 4)
Source: Rummagene, which extracts columns of genes from supplementary tables. Genes are given as human symbols even where the study used another organism, and not in the table's order.

Column: mmc2.xlsx-Feuil1-Unnamed_0
Caption: S1D. Cell identities were assigned manually using known markers from the literature (Figure 1C; **Table S1**)  Table S1. Differential expression analysis of original scRNAseq data at a resolution of 1, related to Figure 1 and STAR Methods
Genes (2464): A2M ABAT ABHD15 ABHD17A ABHD5 ABI3 ABTB1 ACAA1 ACAA2 ACADM ACADSB ACADVL ACAP2 ACAT1 ACMSD ACO1 ACO2 ACOT13 ACOT7 ACP5 ACSF2 ACSL1 ACSL4 ACSM2A ACSM2B ACSM3 ACTA2 ACTB ACTG1 ACTN1 ACTN4 ACTR2 ACVRL1 ACY1 ACY3 ADA2 ADAM28 ADAM8 ADAMTS1 ADAMTS5 ADAP2 ADAR ADCY4 ADCYAP1 ADGRA2 ADGRE2 ADGRE5 ADGRF1 ADGRF5 ADGRG1 ADGRG3 ADGRL2 ADGRL4 ADH5 ADI1 ADIPOR1 ADIRF ADM ADSS1 AEBP1 AFAP1L1 AFF3 AFMID AFP AGMAT AGPAT3 AGXT AGXT2 AHCY AHR AIF1 AIF1L AIFM1 AIG1 AIM2 AK4 AKAP12 AKAP13 AKR1A1 AKR1B1 AKR1C3 AKR7A2 AKR7A3 ALB ALDH1A1 ALDH1B1 ALDH1L1 ALDH2 ALDH3A2 ALDH4A1 ALDH6A1 ALDH7A1 ALDH8A1 ALDH9A1 ALDOA ALDOB ALOX5 ALOX5AP ALPL ALYREF AMACR AMN AMN1 AMPD2 ANGPTL3 ANGPTL4 ANK2 ANKRD11 ANKRD13A ANKRD28 ANKRD9 ANO1 ANP32A ANP32B ANP32E ANPEP ANTXR1 ANXA1 ANXA11 ANXA2 ANXA4 AOC1 AOX1 AP1M2 AP1S1 AP1S2 AP2A2 APLP2 APOBEC3A APOBEC3C APOBEC3G APOBR APOC3 APOE APOLD1 APOM APP AQP1 AQP9 AREG ARG2 ARGLU1 ARHGAP18 ARHGAP24 ARHGAP26 ARHGAP29 ARHGAP9 ARHGEF10 ARHGEF12 ARHGEF17 ARHGEF40 ARHGEF6 ARID5B ARL4A ARL4C ARL6IP1 ARLN ARPC1B ARPC3 ARPC5 ARPC5L ARRB2 ARRDC3 ASAH1 ASAP1 ASF1B ASGR1 ASPDH ASPM ASRGL1 ASS1 ATAD2 ATF3 ATG101 ATG16L2 ATG2A ATG3 ATM ATOX1 ATP1A1 ATP1B1 ATP1B3 ATP2B1 ATP5F1A ATP5F1B ATP5F1C ATP5F1D ATP5IF1 ATP5MC1 ATP5MC3 ATP5ME ATP5MF ATP5MJ ATP5MK ATP5PD ATP5PF ATP5PO ATP6AP2 ATP6V0A2 ATP6V0A4 ATP6V0B ATP6V0C ATP6V0D2 ATP6V1A ATP6V1E1 ATP6V1G3 ATXN1 AURKAIP1 AURKB AZGP1 B3GNT5 B4GALT1 BACC1 BACE2 BANK1 BARD1 BASP1 BATF BATF3 BAZ2B BBOX1 BCAM BCL11A BCL11B BCL2A1 BCL6 BDH2 BEX2 BEX3 BGN BHLHE41 BHMT BHMT2 BICC1 BID BIN2 BIRC3 BIRC5 BKGD BLK BLNK BLVRB BMP2K BMPR2 BNIP3 BNIP3L BOD1L1 BPHL BRI3 BSG BST2 BTBD3 BTG1 BTG2 BTG3 BTK BTNL9 BUB1 C11orf96 C19orf33 C19orf38 C1QA C1QB C1QBP C1QC C1QTNF1 C1R C1S C1orf162 C1orf21 C1orf54 C1orf56 C3 C3AR1 C3orf85 C5AR1 C9orf72 CA12 CA2 CA9 CADM1 CADPS CALB2 CALCRL CALD1 CALHM6 CALM3 CALML3 CALML4 CALU CAMK2D CAMK2N1 CAMTA1 CAP1 CAPG CAPN3 CARD16 CARHSP1 CASKIN2 CASP1 CAT CAV1 CAV2 CAVIN1 CAVIN2 CAVIN3 CBFA2T3 CBLB CBR1 CBX3 CBX5 CCDC102B CCDC141 CCDC146 CCDC167 CCDC198 CCDC50 CCDC6 CCDC80 CCDC85B CCDC88A CCL2 CCL20 CCL3 CCL3L1 CCL4 CCL4L2 CCL5 CCN1 CCN2 CCNA2 CCNB1 CCNB2 CCND1 CCND2 CCND3 CCNG1 CCNL1 CCPG1 CCR7 CD14 CD151 CD160 CD163 CD164 CD1C CD1E CD2 CD200R1 CD22 CD24 CD247 CD248 CD27 CD2AP CD300E CD302 CD34 CD36 CD37 CD3D CD3E CD3G CD40LG CD44 CD46 CD47 CD48 CD55 CD59 CD63 CD68 CD69 CD7 CD70 CD74 CD79A CD79B CD81 CD82 CD83 CD84 CD86 CD8A CD8B CD9 CD93 CD96 CD99 CDA CDC42BPA CDC42SE1 CDH1 CDH11 CDH13 CDH16 CDH5 CDH6 CDK1 CDK2AP1 CDKN1A CDKN1C CDKN2D CDKN3 CDYL CEACAM1 CEBPB CEBPD CELF2 CENPE CENPF CENPK CENPM CENPU CENPW CEP55 CEP78 CERS6 CES2 CFD CFDP1 CFH CFI CFL1 CFP CGNL1 CH25H CHCHD10 CHD1 CHDH CHKA CHML CHMP1B CHN1 CHST15 CIB2 CIITA CIRSR CISD1 CISD3 CITED2 CKAP2L CKAP4 CKB CKLF CKS1B CKS2 CLCN5 CLCNKA CLCNKB CLDN10 CLDN2 CLDN3 CLDN4 CLDN5 CLDN7 CLDN8 CLDND1 CLEC10A CLEC12A CLEC14A CLEC2D CLEC4C CLEC4E CLEC7A CLEC9A CLIC3 CLIC4 CLN8 CLNK CLSPN CLTRN CLU CLYBL CMA1 CMBL CMC1 CMTM2 CMTM6 CNDP2 CNIH4 CNN2 CNN3 CNPY3 COA3 COA4 COBLL1 COL12A1 COL14A1 COL15A1 COL18A1 COL1A1 COL1A2 COL3A1 COL4A1 COL4A2 COL5A1 COL5A2 COL6A1 COL6A2 COL6A3 COL8A1 COMT CORO1A CORO1B CORO1C COTL1 COX14 COX5A COX5B COX6A1 COX6C COX7A1 COX7B COX7B2 COX7C COX8A COXFA4 COXFA4L2 COXFA4L3 CP CPA3 CPD CPE CPM CPNE3 CPPED1 CPQ CPVL CR1 CREB3L2 CREB5 CREBRF CREG1 CRIM1 CRIP1 CRIP2 CRISPLD2 CRTAM CRYAB CRYBG1 CRYL1 CRYM CRYZ CSF1 CSF1R CSF2RA CSF2RB CSF3R CSGALNACT2 CSNK1D CSPG4 CSRNP1 CSRP1 CSRP2 CST3 CST7 CSTA CSTB CTBS CTHRC1 CTLA4 CTNNB1 CTNNBL1 CTNND1 CTSB CTSC CTSD CTSG CTSH CTSL CTSS CTSW CTSZ CTTN CTTNBP2 CTTNBP2NL CTXN3 CUBN CX3CL1 CX3CR1 CXCL12 CXCL14 CXCL16 CXCL2 CXCL3 CXCL8 CXCR1 CXCR2 CXCR3 CXCR4 CYB561A3 CYB5A CYB5R3 CYB5R4 CYBA CYBB CYBRD1 CYFIP2 CYP17A1 CYP4F3 CYRIA CYRIB CYS1 CYSTM1 CYTIP CYYR1 DAB2 DAO DAPK1 DAPP1 DAZAP2 DBI DCDC2 DCHS1 DCK DCN DCXR DDAH1 DDC DDR2 DDT DDX39A DDX3X DDX60L DECR1 DEFB1 DEK DENND3 DEPP1 DERA DERL3 DGKH DHDH DHRS3 DHRS4 DHRS4L2 DHRS9 DIO1 DIPK2A DIPK2B DLC1 DLGAP5 DLL4 DMGDH DMKN DMXL2 DNAAF1 DNAJA1 DNAJB1 DNAJC12 DNAJC9 DNASE1 DNASE1L3 DNMT1 DNPH1 DOCK4 DOCK5 DOCK6 DOCK9 DPEP1 DPP4 DPYS DPYSL2 DSE DSG2 DSP DST DSTN DTYMK DUSP1 DUSP11 DUSP12 DUSP2 DUSP21 DUSP4 DUSP5 DUSP6 DUSP9 DUT DYNLRB1 DYSF EAF2 EBF1 ECE1 ECH1 ECHDC2 ECHDC3 ECHS1 ECI1 ECI2 ECM1 ECSCR ECT2 EDIL3 EDNRB EEF1B2 EFEMP1 EFEMP2 EFHD1 EFHD2 EFNB2 EGFL7 EGLN3 EGR1 EGR3 EHD2 EHD4 EHHADH EIF2AK4 EIF4A3 EIF6 ELF1 ELF3 ELK3 ELL2 EMCN EMILIN1 EMILIN2 EML1 EMP1 EMP3 EMX2 ENAH ENG ENO1 ENOSF1 ENPEP EOMES EPAS1 EPB41L2 EPCAM EPHX1 EPHX2 EPS8 EREG ERG ERGIC1 ERLN ERP29 ERRFI1 ESAM ESD ESM1 ETF1 ETFA ETFB ETNK2 ETS1 ETS2 ETV6 EVA1B EVI2B EXOC3L1 EXOC3L2 EZH2 F13A1 F2RL3 FA2H FABP1 FABP3 FABP5 FABP6 FAH FAHD1 FAM111A FAM151A FAM162A FAM167B FAM20C FAM3C FAM53C FANCI FARP1 FAT1 FBLIM1 FBLN1 FBLN2 FBN1 FBP1 FBXL5 FBXO21 FBXO5 FCER1A FCER1G FCGR2A FCGR2B FCGR3A FCGR3B FCGRT FCHO2 FCHSD2 FCMR FCN1 FCN3 FCRL1 FCRL5 FCRL6 FDX1 FER FGD2 FGFBP2 FGFR1 FGL2 FGR FHL1 FHL2 FILIP1 FILIP1L FIS1 FKBP10 FKBP11 FKBP1A FKBP4 FKBP5 FKBP9 FLNA FLOT1 FLOT2 FLT1 FLT3 FLT4 FMNL1 FMO1 FN1 FN3K FNDC3B FOLR1 FOLR2 FOS FOSB FOSL2 FOXO3 FOXP1 FOXP3 FPR1 FPR2 FPR3 FRMD4A FRMD4B FRY FRZB FSCN1 FSTL1 FTCD FTH1 FTL FUNDC2 FUOM FUT7 FXYD1 FXYD2 FXYD5 FYB1 FYN FZD4 G0S2 G6PC1 GAA GABARAP GABARAPL1 GADD45A GADD45B GAL3ST1 GALC GALNT11 GAMT GAPDH GAPT GARRE1 GAS6 GASK1B GATA2 GATM GBP2 GBP4 GBP5 GCA GCDH GCHFR GCSAML GCSH GDA GDF15 GEM GGACT GGH GGT5 GHITM GIPC2 GJA1 GJA4 GJC1 GK GK2 GK5 GLIPR1 GLIPR2 GLRX GLRX5 GLS GLUD1 GLUL GLYAT GLYATL1 GMFG GNA13 GNA15 GNAI2 GNAI3 GNAQ GNB2 GNG10 GNG11 GNG12 GNG2 GNG7 GNLY GNPDA1 GNPTAB GOLIM4 GOLM1 GPAT3 GPD1 GPI GPM6B GPR183 GPR34 GPR65 GPRC5C GPSM3 GPT GPX3 GPX4 GRB10 GRB14 GRHPR GRINA GRK3 GRN GSN GSTA1 GSTA2 GSTM3 GSTO1 GSTP1 GTSE1 GUCY1A1 GUCY1B1 GZMA GZMB GZMH GZMK GZMM H1-0 H1-2 H1-3 H1-4 H1-5 H2AC11 H2AC19 H2AC6 H2AX H2AZ1 H2AZ2 H3-3A H3-3B H3C2 H3C4 H4C3 HAAO HADH HADHB HAGH HAO2 HAVCR2 HBEGF HCFC1R1 HCK HCLS1 HCST HDAC7 HDC HDHD3 HDLBP HECW2 HEG1 HELLS HERPUD1 HES1 HES4 HEYL HGD HIBADH HIBCH HIF1A HILPDA HINT1 HINT2 HIPK2 HLA-C HLA-DMA HLA-DMB HLA-DPA1 HLA-DPB1 HLA-DQA1 HLA-DQA2 HLA-DQB1 HLA-DRA HLA-DRB1 HLA-DRB5 HLA-E HMGB1 HMGB2 HMGB3 HMGCL HMGN1 HMGN2 HMGN3 HMMR HMOX1 HNF4A HNMT HNRNPA2B1 HNRNPA3 HNRNPAB HNRNPR HOPX HOXB3 HPCAL1 HPD HPGD HPGDS HPN HS6ST1 HSBP1 HSD11B2 HSD17B10 HSD17B11 HSD17B14 HSDL2 HSP90AA1 HSP90AB1 HSP90B1 HSPA1A HSPA1B HSPA2 HSPA5 HSPA6 HSPB1 HSPB8 HSPD1 HSPE1 HSPG2 HSPH1 HTRA1 HYAL2 HYCC2 ICA1 ICAM1 ICAM2 ICAM3 ICOS ID1 ID2 ID3 ID4 IDH1 IDH2 IDH3A IDNK IDO1 IDS IER2 IER3 IER5 IFI27 IFI27L2 IFI30 IFITM1 IFITM10 IFITM2 IFITM3 IFNG IFNGR1 IFNGR2 IFRD1 IFT25 IFT57 IGF1 IGF2R IGFBP2 IGFBP3 IGFBP4 IGFBP5 IGFBP6 IGFBP7 IGFLR1 IGSF6 IKZF2 IKZF3 IL13RA1 IL17RA IL18 IL18R1 IL18RAP IL1B IL1R1 IL1R2 IL1RAP IL2RA IL2RB IL2RG IL32 IL33R IL3RA IL4R IL6ST IL7R IMPA2 INPP4B INSR IQGAP1 IRAG1 IRAK3 IRF1 IRF2BP2 IRF4 IRF7 IRF8 IRS2 ISCU ISLR ISOC2 ISYNA1 ITGA1 ITGA11 ITGA5 ITGA6 ITGA8 ITGAL ITGAV ITGAX ITGB1 ITGB2 ITK ITM2A ITM2B ITM2C ITPR2 ITPRIP ITPRIPL2 IVNS1ABP JAG1 JAG2 JAK1 JAM3 JAML JCAD JCHAIN JDP2 JMJD1C JMJD6 JPT1 JUN JUNB JUND JUP KANK2 KANK3 KATNBL1 KCNA5 KCNE3 KCNE4 KCNJ1 KCNJ15 KCNJ16 KCNN3 KCTD12 KDM6B KDR KGD4 KHK KIAA1191 KIAA1549 KIF11 KIF20B KIF23 KIFC1 KIRREL1 KIT KL KLF10 KLF2 KLF4 KLF6 KLF7 KLF9 KLHL5 KLRB1 KLRC1 KLRC2 KLRC3 KLRD1 KLRF1 KLRG1 KLRK1 KNG1 KNL1 KPNA2 KRT18 KRT7 KRT8 KRT81 KRT82 KTN1 LACTB2 LAG3 LAIR1 LAIR2 LAMA4 LAMB1 LAMB2 LAMC1 LAMP2 LAMP5 LAMTOR4 LAMTOR5 LAP3 LAPTM4A LAPTM5 LAT LAT2 LBH LBR LCK LCNL1 LCP1 LCP2 LDB2 LDHA LDHB LDHD LDLR LDLRAD4 LEO1 LEPROT LEPROTL1 LGALS1 LGALS12 LGALS13 LGALS2 LGALS3 LGALS3BP LGALS9 LGMN LHFPL6 LIF LIFR LILRA1 LILRA4 LILRA5 LILRB1 LILRB2 LILRB3 LILRB4 LILRB5 LIMA1 LIMCH1 LIME1 LIMK2 LIMS2 LITAF LMAN1 LMNA LMNB1 LMO2 LMO4 LMO7 LOC102724023 LPAR6 LPCAT2 LPP LRP1 LRP10 LRP11 LRP12 LRP2 LRRC25 LRRC26 LRRC32 LRRFIP1 LRRK2 LSP1 LST1 LTA4H LTB LTBP1 LTBP4 LTC4S LUM LY86 LY9 LY96 LYN LYPLAL1 LYST LYVE1 LYZ LZTS1 MACF1 MACROD1 MACROH2A1 MAD2L1 MAF MAFB MAGEH1 MAL MAL2 MAN1A1 MANF MAOA MAOB MAP1A MAP1B MAP1LC3B MAP2K3 MAP3K2 MAP3K20 MAP3K6 MAP3K8 MAP4 MAP4K4 MAPK1 MAPKAPK2 MAPT MARCHF1 MARCKS MARCKSL1 MATK MBD2 MBOAT7 MBP MCAM MCCD1 MCF2L MCL1 MCM3 MCM4 MCM5 MCM7 MCRIP2 MCUR1 MDH1 MDM2 MECOM MED13L MEF2A MEF2C MEGF9 MEIS2 MERTK METTL26 METTL9 MFAP4 MFGE8 MFSD1 MGAM MGP MGST1 MGST3 MIDN MIF MIOX MIS18BP1 MKI67 MKNK2 MLPH MME MMP2 MMP23B MMP25 MMRN2 MNDA MOB3A MOCS2 MORN2 MPC1 MPC2 MPEG1 MPRIP MPST MPZL2 MRC1 MRC2 MRPL33 MRPL34 MRPL41 MRPL57 MRPS6 MS4A1 MS4A2 MS4A4A MS4A6A MS4A7 MSI2 MSL1 MSR1 MSRA MSRB1 MSRB2 MT-ATP6 MT-CO1 MT-CO2 MT-CO3 MT-CYB MT-ND1 MT-ND2 MT-ND3 MT-ND4 MT-ND4L MT-ND5 MT1E MT1F MT1G MT1H MT1M MT1X MT2A MT3 MTARC2 MTCH2 MTHFS MTPN MTSS1 MTURN MTUS1 MUC1 MUC15 MUC20 MX2 MXD1 MXRA7 MXRA8 MYADM MYBL1 MYBL2 MYC MYCT1 MYDGF MYH11 MYH9 MYL9 MYLK MYO1B MYO1C MYO1F MYO1G MYO6 MYOF MZB1 MZT2A MZT2B N4BP2L1 NAAA NABP1 NADK NAIP NAMPT NAP1L1 NASP NAT8 NBEAL1 NBEAL2 NBL1 NCAPG NCF1 NCF2 NCF4 NCKAP1 NCOA4 NCOA7 NCOR2 NCR3 NDEL1 NDNF NDRG1 NDST2 NDUFA1 NDUFA10 NDUFA2 NDUFA5 NDUFAB1 NDUFAF3 NDUFB1 NDUFB10 NDUFB11 NDUFB2 NDUFB3 NDUFB4 NDUFB5 NDUFB7 NDUFC1 NDUFC2 NDUFS2 NDUFS5 NDUFS7 NDUFS8 NDUFV1 NDUFV2 NEDD4L NEDD9 NES NET1 NEURL1B NEXN NFASC NFE2L2 NFE2L3 NFIA NFIB NFIL3 NFKBIA NFKBIZ NGFR NHERF1 NHERF2 NHSL3 NIBAN1 NIBAN3 NID1 NIN NINJ1 NIPSNAP1 NIT2 NKG7 NLRP3 NME2 NMT2 NNMT NOL3 NOP10 NOPCHAP1 NOSTRIN NOTCH3 NOTCH4 NOX4 NPC2 NPDC1 NPL NPM1 NQO2 NR1H4 NR2F1 NR2F2 NR4A1 NR4A2 NR4A3 NRP1 NRP2 NTN4 NUAK1 NUCB2 NUCKS1 NUDT1 NUDT16 NUDT4 NUDT8 NUF2 NUMB NUP214 NUP58 NUPR1 NUPR2 NUSAP1 OAS1 OAZ1 OCIAD2 OFD1 OGA OGDHL OGFRL1 OLFML2B OLR1 OSBPL8 OSM OSTC OTUD1 OTULINL OXNAD1 P2RX1 P2RX5 P2RY13 P2RY14 PA2G4 PABPC1 PABPC4 PACSIN1 PAG1 PAH PAK1 PALLD PALM2AKAP2 PALMD PARD6B PARK7 PARP8 PARVA PAX2 PAX5 PAX8 PAXX PBLD PBX1 PBXIP1 PCBD1 PCBP1 PCCA PCDH17 PCK1 PCK2 PCLAF PCNA PCNX1 PCOLCE PCP4 PCSK1N PCYOX1 PCYT2 PDCD1 PDCD4 PDE1A PDE4B PDE5A PDGFA PDGFB PDGFD PDGFRB PDIA4 PDK2 PDK4 PDLIM1 PDLIM3 PDLIM5 PDLIM7 PDXK PDZD11 PDZK1 PDZK1IP1 PEBP1 PECAM1 PELI1 PEPD PER1 PERP PFKFB2 PFKP PFN1 PGAM1 PGD PGGHG PGRMC1 PHACTR1 PHACTR2 PHB1 PHB2 PHC2 PHF19 PHF20L1 PHGDH PHLDA1 PHLDA2 PHLDB1 PHPT1 PHTF2 PHYH PICALM PIK3AP1 PIK3C2A PIK3IP1 PIK3R1 PIK3R3 PILRA PIM2 PIP4K2A PIPOX PKHD1 PKIB PKM PKP4 PLAAT3 PLAAT4 PLAC8 PLAC9 PLAT PLAU PLAUR PLBD1 PLCB1 PLCE1 PLCG2 PLD3 PLD4 PLEK PLEK2 PLEKHA5 PLEKHG2 PLEKHO1 PLG PLIN2 PLK2 PLK3 PLN PLP2 PLPP1 PLPP3 PLS3 PLTP PLVAP PLXDC1 PLXDC2 PLXNA2 PLXNC1 PLXND1 PMAIP1 PMEPA1 PMP22 PMVK PNCK PNRC1 PODXL POLR2L POSTN POU2AF1 POU2F2 POU3F3 PPA1 PPARGC1A PPDPF PPFIBP1 PPIA PPIB PPIC PPIF PPM1K PPP1R12B PPP1R14A PPP1R14B PPP1R15A PPP1R16A PPP1R18 PPP1R1A PPP2R5C PPT1 PRAP1 PRC1 PRDM1 PRDM11 PRDM2 PRDX1 PRDX2 PRDX3 PRDX4 PRDX5 PRDX6 PRELP PREX1 PREX2 PRF1 PRKAA2 PRKAR1A PRKDC PRKG1 PRLR PRODH2 PROS1 PRPF40A PRSS23 PRXL2A PSAP PSAT1 PSMB5 PSMB8 PSMB9 PTBP3 PTCRA PTEN PTGDR PTGDS PTGER3 PTGR1 PTGS1 PTGS2 PTH1R PTK2 PTMA PTMS PTN PTPN12 PTPN14 PTPN22 PTPN4 PTPN6 PTPRB PTPRC PTPRE PTPRG PTPRM PTTG1 PTTG1IP PTTG1IP2 PXDN PXMP2 PXN PYCARD PYGL PYHIN1 QDPR QKI QPCT QPRT R3HDM4 RAB11FIP1 RAB11FIP3 RAB13 RAB17 RAB27A RAB27B RAB31 RAB32 RAB3IP RAB7B RAC1 RACK1 RAD21 RAF1 RALB RALGPS2 RAMP2 RAMP3 RAN RANBP1 RAP1B RAP1GAP RAPGEF4 RAPGEF5 RARRES2 RASAL2 RASD1 RASGEF1B RASGRP1 RASGRP3 RASIP1 RASSF2 RASSF3 RASSF4 RASSF5 RBM47 RBMS2 RBMS3 RBP4 RBP5 RBP7 RBPJ RBPMS RCN1 RCN3 RCSD1 RDX RESF1 RETN REXO2 RFK RFLNB RGCC RGL1 RGN RGS1 RGS10 RGS11 RGS12 RGS13 RGS14 RGS18 RGS19 RGS2 RGS21 RGS22 RGS3 RGS5 RHAG RHEX RHOB RHOBTB3 RHOG RHOH RHOU RICTOR RIDA RILPL2 RIN2 RIPOR2 RIT1 RNASE1 RNASE11 RNASE6 RNASET2 RND3 RNF13 RNF130 RNF144B RNF149 RNF152 RNF186 RNF19A RNF212B ROBO4 ROCK1 RORA RPA3 RPGR RPL13A RPL39 RPS10 RPS11 RPS12 RPS18 RPS21 RPS27 RPS27L RPS29 RPS3 RPS6KA4 RPS6KA5 RRAS RRBP1 RRM1 RRM2 RTKN2 RTN3 RTN4 RUBCN RUNX1 RUNX2 RUNX3 RYBP S100A1 S100A10 S100A11 S100A12 S100A13 S100A14 S100A2 S100A4 S100A6 S100A8 S100A9 S100B S100P S1PR1 S1PR3 S1PR5 SAMD3 SAMHD1 SAMSN1 SAP18 SAP30 SARAF SAT1 SAT2 SCARB2 SCARF1 SCIMP SCIN SCN9A SCNN1A SCOC SCP2 SCT SDC1 SDC2 SDC4 SDCBP SDF2L1 SDHB SDHC SDHD SEC11C SEC14L1 SEC61B SEC61G SEL1L3 SELENBP1 SELENOK SELENOM SELENOP SELENOS SELL SELPLG SEMA3F SEMA5A SEMA6A SEMA7A SEPHS2 SEPTIN11 SEPTIN2 SERINC1 SERINC3 SERP1 SERPINA1 SERPINA11 SERPINA12 SERPINB1 SERPINB11 SERPINB6 SERPINB9 SERPINE1 SERPINF1 SERPING1 SERPINH1 SERTAD1 SESN1 SFRP1 SFXN2 SGK1 SGMS1 SH2D1B SH3BP5 SH3GLB1 SH3TC1 SH3YL1 SHANK3 SHE SHKBP1 SHMT1 SHROOM4 SHTN1 SIDT1 SIGIRR SIGLEC10 SIGLEC6 SIPA1L2 SIRPB1 SIRPG SIVA1 SKA2 SKAP2 SKIL SKP1 SLA SLAMF1 SLAMF7 SLAMF8 SLBP SLC11A1 SLC12A1 SLC13A1 SLC13A3 SLC15A4 SLC16A12 SLC16A3 SLC16A4 SLC16A7 SLC16A9 SLC17A3 SLC18A2 SLC1A3 SLC1A5 SLC22A12 SLC22A2 SLC22A6 SLC22A8 SLC25A10 SLC25A3 SLC25A31 SLC25A37 SLC25A4 SLC25A41 SLC25A5 SLC25A51 SLC25A52 SLC26A2 SLC27A2 SLC2A2 SLC2A3 SLC2A4RG SLC2A6 SLC31A2 SLC34A1 SLC34A3 SLC36A2 SLC37A4 SLC39A5 SLC3A1 SLC3A2 SLC40A1 SLC43A2 SLC44A1 SLC44A2 SLC45A3 SLC4A4 SLC5A12 SLC5A2 SLC5A3 SLC6A13 SLC6A19 SLC6A6 SLC6A8 SLC7A2 SLC7A5 SLC7A7 SLC7A8 SLC7A9 SLCO2A1 SLCO2B1 SLIRP SLIT3 SMAP2 SMC2 SMC3 SMC4 SMCHD1 SMDT1 SMIM14 SMIM24 SMIM3 SMIM31 SMIM32 SMIM43 SMIM5 SMOC2 SMPD3 SMS SMYD3 SNAP47 SNRK SNRNP25 SNRPB SNRPD1 SNRPF SNRPG SNX10 SNX18 SNX3 SNX9 SOCS1 SOCS3 SOD1 SOD2 SOD3 SORD SORL1 SOX18 SOX4 SP110 SPAG9 SPARC SPARCL1 SPCS1 SPCS2 SPG7 SPI1 SPIB SPINT2 SPOCK2 SPON2 SPP1 SPRY1 SPRY4 SPTBN1 SQSTM1 SRGAP1 SRGAP2 SRGAP2B SRGN SSH2 SSR3 SSR4 ST13 ST3GAL4 ST6GALNAC4 STAB1 STAG3 STAM STAT3 STAT6 STAU1 STK17A STK17B STMN1 STOM STOML2 STX3 STXBP2 STXBP6 SUB1 SUCLG1 SUCLG2 SULF1 SUZ12 SWAP70 SYAP1 SYNE1 SYNE2 SYNPO2 SYTL3 TACC1 TACC3 TACSTD2 TAGLN TAGLN2 TALDO1 TAMALIN TBC1D4 TBCA TBX2 TBX21 TBXAS1 TCEA3 TCEAL4 TCEAL9 TCF4 TCF7 TCF7L2 TCIM TCIRG1 TCL1A TEK TENT5A TET2 TFCP2L1 TFPI TFRC TGFB1 TGFB1I1 TGFBI TGFBR2 TGM2 THBD THBS1 THBS2 THEMIS2 THY1 TIE1 TIGIT TIMD4 TIMM13 TIMP1 TIMP2 TIMP3 TINAG TINAGL1 TJP1 TK1 TKFC TKT TKTL1 TLE1 TLE3 TLE5 TLR2 TLR4 TM4SF1 TM4SF18 TM6SF1 TM7SF3 TMBIM6 TMCC3 TMEM106C TMEM141 TMEM150C TMEM154 TMEM174 TMEM176A TMEM176B TMEM204 TMEM213 TMEM255B TMEM256 TMEM37 TMEM47 TMEM52B TMEM59 TMEM72 TMEM88 TMEM91 TMIGD2 TMPO TMSB10 TMSB4X TMT1A TMTC1 TNFAIP2 TNFAIP3 TNFAIP6 TNFRSF12A TNFRSF13C TNFRSF17 TNFRSF18 TNFRSF1B TNFRSF21 TNFRSF4 TNFRSF9 TNFSF10 TNFSF13 TNFSF13B TNFSF9 TNIK TNS1 TNS2 TOB1 TOP2A TOX TOX2 TP53I11 TP53INP1 TPI1 TPM1 TPM2 TPM4 TPMT TPPP3 TPSAB1 TPSB2 TPSD1 TPT1 TPX2 TRA2B TRAF4 TRAF5 TREM1 TRIB1 TRIM2 TROAP TRPS1 TSC22D1 TSC22D3 TSEN34 TSEN54 TSPAN1 TSPAN11 TSPAN13 TSPAN33 TSPAN4 TSPAN7 TSPO TSPYL2 TST TSTD1 TTC36 TTC38 TTN TUBA1A TUBA1B TUBA1C TUBA4A TUBB TUBB4B TUT7 TXK TXN TXNDC17 TXNDC5 TXNIP TYMP TYMS TYROBP UACA UBALD2 UBB UBE2B UBE2C UBE2D1 UBE2J1 UBE2R2 UBE2S UBE2T UBR2 UCP2 UGCG UGP2 UGT2A3 UGT2B7 UGT3A1 UHRF1 UMOD UNC5B UNC93B1 UPB1 UPP1 UPP2 UQCR10 UQCRB UQCRFS1 UQCRQ USH1C USP1 USP15 USP2 USP21 USP53 VAMP5 VAMP8 VASN VASP VCAM1 VCAN VCL VDAC1 VEGFA VEGFB VIM VMO1 VMP1 VPREB3 VPS37B VSIG4 VSIR VWA1 VWA5A VWF WARS1 WAS WASL WDFY4 WDR72 WFDC1 WFDC2 WIPF1 WNK1 WSB1 WWTR1 XAF1 XBP1 XCL1 XCL2 XCR1 XPNPEP2 XPNPEP3 XPO6 YBX3 YPEL3 YPEL5 YWHAE YWHAH ZAP70 ZBTB16 ZDHHC18 ZEB1 ZEB2 ZFAND2A ZFAND5 ZFAT ZFHX3 ZFP36 ZFP36L1 ZFP36L2 ZGPAT ZNF281 ZNF331 ZNF683 ZNHIT1 ZWINT ZYX
